Source: Rummagene, which extracts columns of genes from supplementary tables. Genes are given as human symbols even where the study used another organism, and not in the table's order.

Genes (12): CCL18 CD163 CD274 CD80 CSF1R CXCL10 HLA-DRA IL10 IL6 MRC1 TBP TNF
Column: 262_2020_2781_MOESM1_ESM.docx-0-Primer
Caption: Supplementary file1 (PDF 12611 kb)

Paper: PMC8053174
